Paper: PMC8706036
Source: Rummagene, which extracts columns of genes from supplementary tables. Genes are given as human symbols even where the study used another organism, and not in the table's order.

Column: sensors-21-08421.nxml--Feature
Caption: morphological features were extracted. These features are illustrated in Figure 3 and described in **Table 3**  Description of features extracted from the cardiac cycles detected from the photoplethysmogramsF1F2F3F4F5F6F7F8F9F10F11F12F13F14F15F16F17
Genes (10): F2 F10 F7 F9 F12 F11 F5 ATP5PF F8 F3
